Paper: PMC3766266 (part 24 of 105)
Gene lists read by software from the paper's tables and supplementary files (Rummagene). Names were converted to human gene symbols, whatever the organism studied; row order is not kept.

Column: 1476-4598-12-70-S6.xlsx-c2_all_v3_1_symbols_7ARACNE_FAe-PFKM
Genes (2056): A2M, A4GNT, AADAT, AASS, ABAT, ABCA13, ABCA8, ABCB10, ABCG5, ABCG8, ABHD1, ABHD11, ABHD14B, ABI1, ABL1, ACAA2, ACACB, ACKR1, ACO2, ACOX1, ACOX2, ACSL3, ACSL4, ACTB, ACTC1, ACTG1, ACTN4, ACVR2A, ADAM19, ADAMTS9, ADCY2, ADCY4, ADD2, ADGRL3, ADH5, ADIPOQ, ADM, ADORA2A, ADORA2B, ADRB1, ADRB2, ADSL, AFF1, AGO4, AGPAT4, AHCY, AHSA1, AK4, AKR1B1, AKR1C2, AKR1C3, AKR1C4, AKT1, AKT1S1, AKT3, ALAD, ALCAM, ALDH1A1, ALDH1B1, ALDH2, ALDH3A2, ALDH3B2, ALDH6A1, ALDH8A1, ALDOA, ALDOB, ALK, AMBP, AMD1, AMH, ANGPT1, ANGPTL4, ANK2, ANKH, ANKRD1, ANKRD2, ANKRD28, ANKRD35, ANOS1, ANP32E, ANPEP, ANXA1, ANXA2, ANXA4, ANXA8L1, AOC3, AOPEP, AOX1, AP2A1, AP3S1, APAF1, APBA2, APBB1IP, APC2, APCS, APEX1, APOA5, APOC2, APOD, APOE, APOH, AQP3, AQP8, AR, ARAF, ARC, ARCN1, ARF4, ARHGAP18, ARHGAP22, ARHGAP23, ARHGAP25, ARHGAP4, ARHGAP40, ARHGEF10, ARHGEF3, ARHGEF4, ARHGEF7, ARID1B, ARID4A, ARL10, ARL3, ARL4A, ARL4C, ARL5B, ARL6IP5, ARMCX2, ARNT2, ARPC5, ARR3, ARRB1, ARTN, ASB13, ASB2, ASF1B, ASNS, ASPH, ASPSCR1, ASS1, ATF2, ATF3, ATF4, ATF7, ATG4A, ATG9A, ATN1, ATOH1, ATP10B, ATP1A2, ATP1B1, ATP2A1, ATP2B4, ATP5F1A, ATP5MC3, ATP5MG, ATP6V0E1, ATP6V0E2, ATP6V1C2, ATP6V1E1, ATP8A2, ATP8B1, ATR, ATRIP, ATXN1, AURKA, AUTS2, AVL9, AVPR2, AXL, B4GALNT1, B4GALT3, BAD, BAG5, BAIAP2L1, BARD1, BASP1, BATF3, BBOX1, BCHE, BCL2L1, BCL2L11, BCL6, BCL7A, BCS1L, BEX1, BGN, BID, BIK, BLCAP, BLMH, BLOC1S2, BLVRB, BMP1, BNIP3, BNIPL, BOC, BORA, BORCS6, BPIFA2, BPNT2, BRAP, BRCA2, BRCC3, BRD2, BRF1, BRPF1, BTF3, BTG1, BTG2, BTK, BTRC, BUB1, BUB1B, BUD31, C1R, C1S, C1orf159, C2CD5, C3orf70, C4BPA, C5AR1, C5orf22, C6orf62, CA12, CA14, CA3, CA6, CA8, CABIN1, CACNA1G, CACNA1S, CACNA2D2, CACNB1, CACNB3, CADM4, CADPS2, CALB2, CALHM5, CALM1, CALM2, CALML3, CALML4, CALML5, CALY, CAMK2A, CAMK2G, CAMSAP3, CANX, CAPG, CAPN1, CAPN2, CAPN8, CAPNS1, CAPZB, CARS1, CASP1, CASP2, CASP7, CASP8, CASP9, CAV1, CAV2, CBR1, CBX3, CBX5, CCDC14, CCDC150, CCDC163, CCDC50, CCDC87, CCL19, CCL20, CCL23, CCL5, CCL7, CCND1, CCND2, CCNE2, CCNG1, CCNG2, CCNH, CCNJL, CCNL2, CCNT1, CCP110, CCR2, CCR7, CCSER1, CCT2, CCT6A, CCT8, CD14, CD1C, CD226, CD244, CD302, CD36, CD3E, CD46, CD52, CD59, CD7, CD80, CD8A, CD9, CDC20, CDC23, CDC25B, CDC25C, CDC42, CDC42BPA, CDC50B, CDC7, CDCA5, CDCA8, CDH2, CDH20, CDH5, CDK1, CDK12, CDK20, CDK4, CDKL2, CDKN1A, CDKN2A, CDKN2C, CDR2L, CDT1, CDV3, CDX4, CDYL, CEACAM1, CEACAM6, CEBPB, CELF1, CENPA, CENPC, CENPE, CENPF, CEP152, CEP170B, CEP70, CFAP184, CFH, CFLAR, CHAC1, CHD2, CHEK1, CHGB, CHI3L1, CHKA, CHMP1B, CHMP7, CHP2, CHRM2, CHST11, CHST4, CHST7, CHST8, CIDEC, CILP, CISH, CIT, CITED2, CKS1B, CLCF1, CLCN5, CLDN1, CLDN7, CLDN8, CLEC16A, CLEC2B, CLEC4E, CLIC1, CLIP2, CLNS1A, CLPX, CMSS1, CNDP2, CNGA4, CNKSR2, CNN3, CNOT6, CNP, CNTRL, COCH, COL11A1, COL14A1, COL15A1, COL1A1, COL22A1, COL27A1, COL28A1, COL3A1, COL4A1, COL4A3, COL4A6, COL9A3, COLEC11, COMP, COMT, COQ9, CORO1A, COX4I1, COX8A, CPB2, CPE, CPEB4, CPM, CPNE2, CPPED1, CPSF2, CPSF7, CR2, CREB5, CREBL2, CRHBP, CRISP3, CRISPLD2, CRKL, CRMP1, CS, CSE1L, CSF1, CSK, CSNK1D, CSNK1G1, CSNK2A1, CSNK2B, CSPG4, CSRP1, CSRP2, CSTA, CTBP2, CTDSP2, CTLA4, CTNNA1, CTNNB1, CTNND1, CTSB, CTSC, CTSD, CTSH, CTSK, CTSL, CTSO, CTSZ, CTTN, CUL3, CUX2, CX3CL1, CXCL1, CXCL14, CXCL16, CXCL3, CXCL6, CXCR2, CXCR4, CXCR5, CYB5A, CYBA, CYBB, CYCS, CYP19A1, CYP24A1, CYP26B1, CYP26C1, CYP2A13, CYP3A7, CYP51A1, CYP7A1, CYP8B1, CYTIP, CZIB, DAAM1, DAB2IP, DAO, DAPK1, DBNDD2, DBP, DBT, DCAF4, DCAF5, DCBLD2, DCP2, DCSTAMP, DCT, DCTN4, DCTN6, DCTPP1, DDA1, DDIT3, DDR1, DDX18, DDX21, DDX23, DDX28, DDX3X, DDX51, DEDD, DEFA6, DEFB103B, DEK, DENND10, DENND2B, DEPDC1B, DESI2, DGAT1, DGCR6, DHH, DHODH, DHRS7, DHX57, DIAPH2, DIDO1, DIP2A, DIRAS2, DLD, DLG3, DLGAP1, DLGAP4, DLGAP5, DLK1, DLL1, DMD, DMRTC2, DNAH8, DNAJA3, DNAJB11, DNAJB6, DNAJB9, DNAJC12, DNAJC3, DNAJC6, DNALI1, DNASE1L1, DNASE2B, DNM1, DNMT3A, DOC2B, DOCK1, DOCK5, DOCK7, DOCK9, DOLK, DOP1A, DOP1B, DPYSL3, DRD1, DRD2, DSCC1, DSP, DSTN, DTL, DUOX2, DUSP19, DUSP2, DUSP3, DUT, DYM, DYNC1H1, DYNC1LI2, DYNLL1, DYRK1A, DYRK2, E2F1, E2F4, EARS2, EBF1, EBNA1BP2, EBP, EDF1, EDN1, EDNRA, EDRF1, EEF2, EFEMP1, EFNA1, EGF, EGFR, EGLN1, EIF2AK4, EIF2S3, EIF3E, EIF4G3, ELAVL2, ELK4, ELN, ELOA, ELOVL1, ELOVL2, ELOVL6, ELOVL7, EMB, EMP1, ENC1, ENDOG, ENHO, ENKD1, ENOX2, ENPP5, ENTPD5, ENTREP1, EPCIP, EPHA7, EPOR, EPRS1, EPS8, ERBB3, ERBIN, ERCC2, ERCC5, ERGIC3, ESPN, ESR1, ESRP1, ETFA, ETS1, EVC, EVC2, EXO1, EXOSC3, EXOSC9, EZH1, EZH2, EZR, F2, F2RL1, F2RL2, F5, F8A1, FABP4, FAM107A, FAM117B, FAM13A, FAM149A, FAM234B, FAM25C, FAM89B, FANCD2, FANCF, FAR2, FARP2, FAS, FASLG, FAT3, FAXDC2, FBL, FBLN5, FBN1, FBN2, FBXL14, FBXL18, FBXW11, FBXW12, FCGR1A, FCGR2A, FDFT1, FEN1, FER, FERMT2, FERMT3, FEZ2, FFAR1, FGA, FGD6, FGF18, FGF2, FGF5, FGFR3, FGFRL1, FGL2, FHL1, FHL2, FHOD3, FIS1, FKBP4, FKBP8, FLI1, FLNC, FLRT3, FLT4, FMOD, FN1, FNBP1, FOS, FOSB, FOSL1, FOSL2, FOXM1, FOXN2, FOXN3, FOXO1, FOXO3, FPR1, FRAS1, FRG1, FRRS1, FRS3, FTH1, FTO, FUBP1, FUCA2, FUT2, FUT4, FYCO1, FYN, FZD2, FZD7, G0S2, G6PC1, G6PD, GAA, GABBR2, GABRA1, GABRR1, GAD2, GADD45A, GADD45B, GADD45G, GAL, GAL3ST1, GALK1, GALNT15, GALNT16, GALNT2, GALNT7, GALNT9, GAPDH, GAPDHS, GARNL3, GAS1, GAS2, GAST, GATA5, GBA2, GBP2, GBP3, GBP4, GC, GCDH, GCLC, GCNT1, GDPD1, GDPD5, GEM, GFPT1, GGA2, GGH, GHRH, GINS4, GIT1, GJA1, GLA, GLIPR1, GLO1, GLUD1, GLUL, GM2A, GMCL1, GMFB, GNA15, GNAI1, GNAS, GNB3, GNG13, GNG2, GNG3, GNGT2, GNL3L, GNRH1, GOLGA7, GOLGB1, GOT2, GPC1, GPC3, GPC4, GPD1L, GPHN, GPN1, GPR107, GPR17, GPR176, GPX3, GPX7, GRAMD1B, GRB14, GRB2, GRB7, GREM2, GRHL1, GRHL2, GRIFIN, GRIN1, GSK3A, GSK3B, GSS, GSTA3, GSTM5, GSTP1, GSTT1, GSX2, GTF2B, GTF2E1, GTF2E2, GTF2I, GTF3C1, GTPBP4, GUCA2A, GUCY1A1, GYG1, GZMB, H1-0, H1-10, H1-2, H2AC19, H2AC20, H2AC25, H2AZ2, H2BC11, H2BC21, H4C11, H4C6, HABP2, HACD4, HAL, HAND1, HAO1, HAS2, HAUS2, HCAR2, HCK, HDAC1, HDAC3, HDAC5, HDAC9, HEATR4, HELT, HERC1, HERPUD1, HES3, HEXA, HGF, HIGD1A, HILPDA, HIPK2, HIVEP1, HIVEP3, HJURP, HLA-A, HLA-C, HLA-DMB, HLA-DPA1, HLA-DQA1, HLA-DQB2, HLA-DRA, HLA-DRB1, HLA-DRB4, HLA-F, HMG20A, HMGA1, HMGB2, HMGCR, HMGCS1, HMGN5, HMOX1, HNRNPA2B1, HNRNPAB, HNRNPC, HNRNPDL, HNRNPK, HNRNPUL1, HOMER3, HOXA10, HOXA4, HPCA, HPSE, HRAS, HRH3, HRK, HS2ST1, HS3ST3B1, HS6ST2, HS6ST3, HSD17B12, HSP90AB1, HSP90B1, HSPA1A, HSPB2, HSPB8, HSPBP1, HSPD1, HSPE1, HTATSF1, HTRA1, HTRA3, HUS1, IBTK, ICAM4, ID3, IER2, IFFO1, IFI16, IFI30, IFIT1, IFIT2, IFIT3, IFNA2, IFNA7, IFNAR2, IFNE, IFNLR1, IFRD1, IGF1R, IGF2BP1, IGFBP3, IGFBP4, IKBKB, IKBKG, IL1R2, IL2RG, IL3RA, IL6R, IL6ST, ILF3, ILK, INCENP, ING2, INHBB, INMT, INO80C, INPP1, INPP4B, INPP5K, INPPL1, INTS2, INTS3, IPO5, IQGAP2, IRAG1, IRF3, IRS1, IRS2, ISCA1, ISCU, ISLR, ITGA11, ITGA2B, ITGA5, ITGA9, ITGAL, ITGB1, ITGB2, ITGB3, ITGB3BP, ITGB4, ITGB5, ITGB8, ITGBL1, ITM2A, ITPK1, ITPKA, ITPR1, ITSN1, JAG1, JAG2, JAK2, JAM2, JAM3, JARID2, JCHAIN, JMJD1C, JPH3, JUP, KALRN, KANK2, KAT5, KATNAL1, KCNA7, KCNAB2, KCNC2, KCNJ9, KCNMA1, KCNQ3, KDELR1, KDM2A, KDM4B, KDM6A, KDSR, KIF20A, KIF20B, KIF23, KIF4B, KIR3DL1, KIR3DL2, KIRREL1, KL, KLF17, KLF4, KLF5, KLHL24, KLRK1, KPNA2, KRAS, KRT17, KRT27, KRT6B, KRT7, KRT8, KRTAP5-9, KRTCAP2, KXD1, LAGE3, LALBA, LAMA3, LAMB1, LAMTOR5, LANCL1, LAPTM5, LARP4B, LCK, LCN2, LCP1, LDHAL6A, LDHB, LDLR, LEFTY2, LETM2, LGALS3, LHX8, LIG1, LIG4, LILRA1, LIN52, LIPC, LIPT2, LLPH, LMBR1, LMNB1, LMO2, LMO4, LOC728392, LOXL1, LPIN1, LPIN2, LPP, LRATD1, LRPAP1, LRPPRC, LSM2, LSM4, LSP1, LTA4H, LTBR, LYL1, LYN, LYRM4, LYSET, LYZ, MACC1, MACF1, MACROD1, MACROH2A2, MAD2L1, MAD2L1BP, MAGI2, MAL, MAML1, MAML2, MAN1B1, MAN2B1, MAP1B, MAP2K2, MAP2K5, MAP2K6, MAP3K5, MAP3K7, MAP3K8, MAP4K4, MAPK1, MAPK12, MAPK14, MAPK3, MAPK7, MAPK8, MAPK8IP1, MAPK9, MAPKAPK3, MAPT, MARCHF6, MARCKS, MARCKSL1, MARK1, MBD2, MBD4, MBOAT7, MBP, MBTPS2, MCAM, MCHR1, MCM10, MCM3, MCM5, MCMBP, MCUB, MDN1, MEF2C, MEF2D, MELK, METTL21A, MFF, MFHAS1, MFN1, MGAT3, MGLL, MGP, MGST1, MIB1, MICB, MICOS10, MID1IP1, MIGA2, MINDY1, MINDY2, MINDY4, MINK1, MINPP1, MITF, MKI67, MKKS, MLF1, MLLT11, MME, MMP11, MMP12, MMP3, MMP8, MMP9, MMUT, MOXD1, MPC2, MPG, MPO, MPZL2, MR1, MRPL14, MRPL20, MRPL45, MRPL46, MRPL9, MRPS27, MSH5, MSI2, MSMB, MSMO1, MSR1, MST1, MSX1, MT-ATP8, MT1G, MT1X, MT2A, MTA2, MTF2, MTMR1, MTMR11, MTMR2, MTOR, MTSS1, MUC1, MUC4, MX1, MYC, MYCBP, MYCBP2, MYCN, MYEF2, MYL10, MYL12A, MYL4, MYLK, MYO5B, MYO5C, MYO6, MYT1L, MZF1, N4BP2L2, NAA50, NACA, NACC1, NAE1, NAPB, NASP, NBAS, NBN, NCAM1, NCAPG2, NCEH1, NCK1, NCK2, NCKAP1, NCMAP, NCOA1, NCOA2, NCOA4, NCOR1, NCOR2, NDC1, NDC80, NDP, NDRG1, NDST4, NDUFA10, NDUFA6, NDUFB7, NEB, NEBL, NELFB, NELL2, NETO2, NEU1, NEU2, NEU3, NEXN, NF2, NFAT5, NFATC2, NFE2L2, NFIX, NFKB2, NFKBIA, NFKBIB, NFKBIL1, NID1, NIFK, NKTR, NKX2-1, NKX3-2, NLGN4X, NLK, NLRC5, NLRP1, NMBR, NME1, NME1-NME2, NME3, NOAZFP, NOP2, NOTCH2, NOTCH3, NOTUM, NOXA1, NPLOC4, NPM1, NPR1, NPR3, NPY1R, NR1I3, NR2F2, NR4A1, NR4A2, NRAS, NRG2, NRG3, NRIP1, NRK, NRP1, NRXN2, NT5E, NUDCD3, NUDT9, NUFIP1, NUP153, NUP188, NUP43, NUP62, NUP85, OAT, ODC1, OLFML3, OLIG3, OR2C1, OR2T4, OR4M2, OSBPL3, OTUD4, OXCT1, OXER1, OXT, OXTR, P2RX5, P3H4, P4HA1, P4HA2, PABPC1, PAFAH1B1, PAFAH1B2, PAK2, PALM3, PANK3, PAOX, PAPPA, PAPSS2, PARD3, PARL, PARP14, PAX5, PAX8, PBX1, PCBD1, PCBP2, PCDH7, PCDHB7, PCF11, PCGF2, PCK1, PCLAF, PCNA, PCP4L1, PCSK2, PCSK6, PCSK7, PDAP1, PDCD2, PDE1A, PDE3B, PDE4B, PDE4D, PDE6B, PDGFB, PDGFRB, PDIA5, PDPK1, PEG3, PELO, PEX12, PEX14, PEX5, PF4, PFDN4, PFKFB4, PFN2, PGAM1, PGM1, PGM3, PHAX, PHB1, PHF1, PHKB, PHLPP1, PHYH, PI16, PI3, PIAS4, PID1, PIK3C3, PIK3CA, PIK3CD, PIK3CG, PIK3R1, PIK3R3, PIK3R4, PIM2, PIMREG, PIP4K2A, PITX2, PKD2, PKDCC, PKLR, PKM, PLA2G1B, PLA2G2F, PLAAT2, PLAGL1, PLAU, PLAUR, PLCB1, PLCB4, PLCG2, PLCH2, PLD3, PLD4, PLET1, PLIN2, PLIN3, PLP2, PLPPR3, PLPPR5, PLSCR1, PLXNA2, PMF1, PMM1, PMP22, PNLIPRP1, PNMA3, PNMA5, PNOC, PNPLA8, PNRC1, PODXL, POGLUT3, POGZ, POLD1, POLD3, POLE2, POLR2B, POLR2C, POLR2G, POLR2L, POLR3D, POLR3K, POMGNT1, POU6F1, PPARA, PPAT, PPBP, PPFIA1, PPIC, PPIF, PPIL1, PPM1D, PPOX, PPP1CA, PPP1R15A, PPP1R1B, PPP2CA, PPP2CB, PPP2R1A, PPP2R2A, PPP2R5C, PPP4C, PPP5C, PPWD1, PRC1, PRDM1, PRDX2, PRDX4, PRICKLE1, PRIM2, PRKAB1, PRKAB2, PRKACB, PRKACG, PRKAG1, PRKAR1B, PRKAR2A, PRKAR2B, PRKCA, PRKCB, PRKCH, PRKCZ, PRMT2, PRMT2IP, PRMT3, PRMT7, PRND, PROS1, PRR12, PRRC2A, PRSS53, PSD2, PSEN1, PSEN2, PSMA1, PSMA3, PSMA5, PSMA6, PSMB2, PSMB5, PSMB9, PSMC1, PSMC2, PSMC3, PSMC6, PSMD1, PSMD10, PSMD11, PSMD12, PSMD13, PSMD3, PSMD4, PSMD5, PSMD7, PSMD8, PSMD9, PSME3IP1, PSME4, PSPN, PTBP2, PTCD1, PTGER4, PTGS2, PTH, PTH1R, PTH2, PTK2, PTK2B, PTN, PTPN11, PTPRN, PTPRS, PTRH1, PTTG1, PTX3, PURG, PYCARD, PYCR1, QSOX1, RAB10, RAB13, RAB15, RAB18, RAB24, RAB31, RAB35, RAB3A, RAB40B, RAB9A, RABEP2, RABGAP1, RAC1, RACGAP1, RAD21, RAD23B, RAD51, RAD51B, RAD51D, RAF1, RALGAPA2, RALGDS, RANGAP1, RAP1B, RAPGEF1, RAPGEF2, RARRES1, RASA1, RASA3, RASGRP2, RASSF5, RBBP6, RBL1, RBM25, RBM43, RBM5, RBMY1A1, RBPJ, RBPMS, RBX1, RCAN1, REEP1, RELA, RELN, RERE, RFC2, RFC3, RFC4, RFC5, RFTN1, RFXANK, RGCC, RGN, RGS1, RGS14, RGS19, RGS4, RHBG, RHEB, RHOJ, RHPN2, RIMKLB, RIMS2, RIPK1, RIPK2, RIPOR2, RLN2, RNASE1, RNASE2, RNASE4, RNASE6, RND3, RNF11, RNF113A, RNF125, RNF13, RNF216, RNF4, ROPN1B, ROR2, RPA3, RPA4, RPL10A, RPL11, RPL12, RPL14, RPL17, RPL19, RPL21, RPL28, RPL36, RPL41, RPL5, RPL6, RPL7A, RPL9, RPP25, RPP38, RPS15A, RPS17, RPS23, RPS4X, RPS6KA2, RPS6KA3, RPSA, RPUSD1, RPUSD2, RRAD, RRAS, RRM2, RRP9, RSAD2, RTL6, RUNX1T1, RUNX2, RWDD3, RYBP, S100A11, S100A12, S100A6, S1PR1, SACM1L, SAE1, SAR1B, SAXO6, SC5D, SCAMP1, SCAMP3, SCCPDH, SCFD1, SCHIP1, SCLY, SCMH1, SCN3A, SCP2, SCRG1, SCRN1, SDC4, SDF2, SEC22B, SEC23B, SEC31A, SEC61G, SEL1L3, SEMA3C, SEMA3E, SENP6, SEPHS1, SEPTIN6, SERBP1, SERF2, SERP1, SERPINB2, SERPINC1, SERPINE1, SERPINE2, SERPINF1, SERPING1, SERTAD1, SERTAD2, SETDB1, SF3B1, SFI1, SFN, SFRP2, SFXN1, SGCA, SGK1, SH2B2, SH3BGRL2, SH3BP5, SH3PXD2A, SH3YL1, SHMT1, SHMT2, SIAH2, SIGLEC15, SIPA1, SIRPA, SIRT1, SIX1, SIX6, SKAP2, SKP2, SLC16A2, SLC16A5, SLC16A6, SLC18A1, SLC19A1, SLC1A2, SLC1A5, SLC20A2, SLC25A12, SLC25A17, SLC25A31, SLC25A4, SLC25A43, SLC27A2, SLC2A12, SLC2A13, SLC2A4, SLC2A9, SLC30A1, SLC31A2, SLC35B1, SLC35D1, SLC35D2, SLC35E3, SLC38A1, SLC40A1, SLC48A1, SLC4A2, SLC4A7, SLC4A8, SLC5A6, SLC5A8, SLC6A12, SLC6A15, SLC6A20, SLC6A8, SLC7A1, SLC7A5, SLC7A7, SLCO4A1, SLIT1, SLITRK1, SMAD3, SMAD7, SMARCA1, SMARCA2, SMARCA4, SMARCAD1, SMC1A, SMIM14, SMIM26, SMS, SMURF1, SNAI1, SNAPIN, SNRNP200, SNRNP27, SNRPA1, SNRPD1, SNRPD3, SNRPN, SNTA1, SNX9, SOBP, SOD3, SON, SORL1, SORT1, SOS1, SOSTDC1, SOX12, SOX9, SP110, SP3, SPAG1, SPAG5, SPAG8, SPANXC, SPARC, SPEF2, SPIN1, SPN, SPOP, SPP1, SPRY2, SPRY4, SPTBN1, SPTLC2, SQLE, SQSTM1, SRCAP, SREBF1, SRGN, SRM, SRP72, SRPRA, SRSF1, SRSF10, SRSF5, SSB, SST, SSX1, ST3GAL3, ST6GAL1, ST6GALNAC2, STAP2, STARD10, STARD7, STAT5B, STAT6, STC1, STEAP3, STK10, STK11, STK24, STMN1, STON1, STX17, STX4, STXBP2, SUB1, SUCLA2, SULT1A4, SULT1B1, SULT2A1, SUPT4H1, SUSD6, SYCP3, SYNGR3, SYNPO2, SYT17, TAAR1, TAAR2, TAF12, TAF9B, TASP1, TBC1D16, TBC1D9, TBCE, TBL1X, TCEAL9, TCF3, TCF4, TCFL5, TDG, TDO2, TDRD6, TEAD4, TEDC2, TEF, TENT4B, TES, TESK1, TET1, TET2, TF, TFAM, TFAP4, TFF3, TFPI, TFRC, TGDS, TGFB1, TGFB1I1, TGFB2, TGIF1, THAP12, THBS1, THOP1, THRB, TIA1, TIAL1, TIMELESS, TIMP1, TIMP2, TIMP3, TIPARP, TK1, TKTL1, TLCD4, TLE3, TLN2, TLR2, TLR7, TLX1, TM7SF3, TMBIM6, TMC8, TMCC1, TMED8, TMEM100, TMEM109, TMEM131L, TMEM138, TMEM141, TMEM179B, TMEM182, TMEM35B, TMEM38A, TMF1, TMOD2, TMSB10, TMSB4X, TMT1A, TMUB1, TNFAIP2, TNFAIP3, TNFAIP8, TNFRSF11A, TNFRSF12A, TNFRSF13B, TNFRSF21, TNIP1, TNK2, TNNC1, TNNI3, TNS1, TNXB, TOMM20, TOMM40, TOMM70, TOP2A, TOR1AIP1, TOX4, TP53, TP53I3, TPD52, TPD52L1, TPM3, TPM4, TPO, TPT1, TPX2, TRAFD1, TRAM1, TRAPPC4, TRAPPC6A, TRHR, TRIAP1, TRIB1, TRIB3, TRIM14, TRIM2, TRIM67, TRIO, TRNAU1AP, TRPC4AP, TRPV6, TRRAP, TSC2, TSFM, TSPYL5, TSSC4, TST, TTC3, TTC7A, TTK, TTLL5, TTN, TUBA3D, TUBA4A, TUBA8, TUBB2A, TUBB3, TXN, TXNIP, TXNL4A, TXNRD1, TYMS, TYRO3, TYRP1, U2AF1, UAP1L1, UBA52, UBC, UBE2C, UBE2D2, UBE2E3, UBE2H, UBE2I, UBE2M, UBE2S, UBXN2B, UGT1A1, UGT2A1, ULK1, UNC5A, UPK1A, UPK3BL1, UPP1, UQCRB, UQCRH, UROC1, USF2, USP15, USP18, USP4, USP8, VAMP5, VAMP7, VAMP8, VARS1, VARS2, VASP, VAT1, VAV1, VAV3, VCAM1, VEGFA, VEGFC, VEGFD, VGLL4, VHL, VIL1, VIM, VPS25, VPS26C, VTI1A, VWA1, VWCE, WASL, WBP4, WDHD1, WDR43, WDR5, WDR77, WFS1, WNK3, WNT10B, WNT4, WNT5A, WNT9A, WSB1, WWC1, WWOX, XAF1, XBP1, XPOT, XYLT1, YBX3, YRDC, YTHDC2, YTHDF2, YWHAB, YWHAE, YWHAH, YWHAZ, YY1AP1, ZBED1, ZBTB47, ZDHHC2, ZEB2, ZFP36, ZNF148, ZNF180, ZNF217, ZNF264, ZNF385A, ZNF397, ZNF417, ZNF517, ZNF597, ZRANB3, ZSCAN5A
